Paper: PMC4777418
Source: Rummagene, which extracts columns of genes from supplementary tables. Genes are given as human symbols even where the study used another organism, and not in the table's order.

Column: pone.0150675.s003.docx-0-Gene_ID
Caption: and the one most down-regulated gene were validated via quantitative RT-PCR (probes listed in **S1 Table**)  Primers Used for RT-PCR.(DOCX)  Click here for additional data file
Genes (13): ALDH3A1, TP53INP1, FDXR, ACTA2, FAS, CDKN1A, EDA2R, GDF15, FHL2, RRM2B, FNTA, DUSP4, NINJ1

Column: pone.0150675.s005.docx-0-Gene_Name
Caption: our screen were found to sensitize A549 cells to CDDP when silenced via siRNA (**S3 Table**)  siRNA Screen Results for the Nucleotide Excision Repair Pathway.Genes that appeared to be cisplatin-potentiating targets according to our analysis criteria are highlighted in green. Genes that are highlighted in red are those that displayed lethality upon gene silencing via siRNA.(DOCX)  Click here for additional data file
Genes (27): RPA1, RFC2, CUL4A, CCNH, RFC4, XPC, PCNA, RBX1, LIG1, RFC5, XPA, NMNAT1, DDB2, ERCC3, ERCC1, ERCC6, RPA3, CDK7, RPA2, ERCC4, ERCC5, ERCC2, DDB1, CUL4B, RFC3, CETN2, RFC1
